Source: Rummagene, which extracts columns of genes from supplementary tables. Genes are given as human symbols even where the study used another organism, and not in the table's order.

Genes (7): MITF PAX6 RLBP1 BEST1 OTX2 PMEL RPE65
Column: mmc1.docx-0-1stAB

Genes (11): MITF OTX2 BEST1 TYR SERPINF1 RLBP1 LRAT GAPDH VEGFA MERTK RPE65
Column: mmc1.docx-1-Gene

Paper: PMC12717657
